Paper: PMC11604937
Gene lists read by software from the paper's tables and supplementary files (Rummagene). Names were converted to human gene symbols, whatever the organism studied; row order is not kept.

Column: 41467_2024_54355_MOESM3_ESM.xlsx-Supplementary_Data_1-gene
Genes (1674): AATF, ABHD15, ABHD5, ABI3, ABRACL, ACAA2, ACADVL, ACAP1, ACAT2, ACP1, ACTB, ACTG1, ACTN4, ACTR10, ACTR2, ACTR3, ADAM10, ADAM8, ADD1, ADD3, ADGRE5, ADGRG1, ADGRG3, ADI1, ADRB2, ADSS2, AFF3, AGPAT5, AGTRAP, AHI1, AHNAK, AHSA1, AIMP1, AIP, AKAP17A, AKIRIN2, AKNA, AKR1B1, AKR1C3, ALAS1, ALDOC, ALG13, ALOX5AP, AMD1, AMZ2, ANAPC11, ANAPC16, ANKRD10, ANKRD11, ANKRD28, ANKRD44, ANP32B, ANXA1, ANXA11, ANXA2, ANXA2R, ANXA4, ANXA5, ANXA6, ANXA7, AOAH, AP2M1, AP2S1, APBA2, APEX1, APH1A, APLP2, APMAP, APOBEC3C, APOBEC3G, APOL6, APRT, AQP3, ARAP2, AREG, ARF1, ARF4, ARHGAP15, ARHGAP25, ARHGAP30, ARHGAP4, ARHGAP45, ARHGAP9, ARHGDIA, ARHGDIB, ARHGEF1, ARID4B, ARID5A, ARID5B, ARIH1, ARIH2, ARL4A, ARL4C, ARL4D, ARL6IP4, ARL6IP5, ARL6IP6, ARLN, ARPC1B, ARPC2, ARPC3, ARPC4, ARPC5, ARPC5L, ARPP19, ARRB2, ARRDC3, ASAH1, ASH1L, ATF3, ATF4, ATF6B, ATF7IP, ATF7IP2, ATG2A, ATM, ATOX1, ATP1A1, ATP1B1, ATP1B3, ATP2B1, ATP5F1C, ATP5F1E, ATP5IF1, ATP5MC2, ATP5MC3, ATP5ME, ATP5MF, ATP5MJ, ATP5MK, ATP5PB, ATP5PF, ATP6V0E1, ATP6V1F, ATXN1, ATXN10, AUP1, AUTS2, AVPI1, B2M, B3GNT7, B4GALT1, B4GALT3, BABAM1, BAG3, BAK1, BAX, BAZ2B, BBLN, BBX, BCAP31, BCAS1, BCAS2, BCL11B, BCLAF1, BEX4, BHLHE40, BIN1, BIN2, BIRC3, BIRC6, BLOC1S1, BLOC1S2, BNIP3, BNIP3L, BOLA3, BPGM, BPTF, BRAF, BRD2, BRD3, BRD4, BRK1, BSG, BST2, BTF3, BTF3L4, BTG1, BTG2, BTG3, BTN3A2, BUB3, BUD23, BZW1, C11orf21, C11orf58, C12orf57, C12orf75, C16orf54, C19orf53, C1orf162, C1orf21, C1orf52, C1orf56, C5orf15, C9orf78, CA2, CACYBP, CALM1, CALM2, CALM3, CALR, CAP1, CAPG, CAPN2, CAPZA1, CAPZB, CARD16, CASP1, CASP3, CASP4, CASP8, CAST, CAT, CBLB, CCDC107, CCDC12, CCDC186, CCDC59, CCDC66, CCDC85B, CCL20, CCL3, CCL3L1, CCL4, CCL4L2, CCL5, CCND3, CCNH, CCNI, CCNL1, CCNL2, CCR6, CCR7, CCSER2, CCT4, CCT5, CCT8, CCZ1, CD160, CD164, CD2, CD244, CD247, CD2BP2, CD300A, CD300LF, CD320, CD37, CD38, CD3D, CD3E, CD3G, CD40LG, CD44, CD47, CD48, CD5, CD52, CD53, CD55, CD58, CD59, CD63, CD69, CD7, CD74, CD83, CD8A, CD8B, CD9, CD96, CD99, CDC37, CDC42EP3, CDC42SE1, CDC42SE2, CDK2AP2, CDKN1A, CDKN1B, CDV3, CEBPG, CEBPZ, CEBPZOS, CELF1, CELF2, CEMIP2, CEP78, CES1, CFAP20, CFAP36, CFDP1, CFL1, CFLAR, CGRRF1, CHCHD2, CHCHD5, CHD1, CHD2, CHD9, CHIC2, CHMP1B, CHMP2A, CHMP2B, CHMP5, CHORDC1, CHST12, CIB1, CIRBP, CISD3, CKAP2, CKLF, CKS2, CLDND1, CLEC2B, CLEC2D, CLIC1, CLIC3, CLIP1, CLK1, CLPP, CLTA, CMC1, CMC2, CMTM6, CNBP, CNDP2, CNIH4, CNN2, CNOT1, CNOT2, CNOT6L, CNOT7, CNPY2, COA1, COL9A2, COLEC12, COMMD4, COMMD5, COMMD6, COMMD8, COPA, COPE, COPS9, CORO1A, CORO1B, COX11, COX4I1, COX5A, COX5B, COX6A1, COX6B1, COX6C, COX7A2, COX7B, COX7C, COX8A, COXFA4, CPSF6, CREBRF, CREM, CRIP1, CRTAM, CRYBG1, CSDE1, CSK, CSNK1D, CSRNP1, CST7, CSTB, CTDSP1, CTNNB1, CTR9, CTSA, CTSC, CTSD, CTSH, CTSS, CTSW, CUTA, CX3CR1, CXCL2, CXCL8, CXCR3, CXCR4, CXCR6, CYB5B, CYBA, CYC1, CYCS, CYFIP2, CYRIB, CYSLTR1, DARS1, DBI, DBNL, DCTN6, DDB1, DDIT3, DDIT4, DDOST, DDX17, DDX18, DDX21, DDX24, DDX39A, DDX3X, DDX3Y, DDX46, DDX5, DDX54, DEDD2, DEGS1, DEK, DGCR6L, DHRS1, DHRS3, DHRS7, DHX36, DHX9, DIAPH1, DNAJA1, DNAJB1, DNAJB2, DNAJB6, DNAJB9, DNASE2, DNTTIP2, DOCK8, DOK2, DPH3, DPM1, DR1, DRG1, DSTN, DUSP1, DUSP10, DUSP11, DUSP2, DUSP4, DUSP6, DYNLL1, DYNLT3, EBP, EDF1, EEF1A1, EEF1B2, EEF1D, EEF2, EFHD2, EHD1, EHD4, EID1, EIF1, EIF1AX, EIF2S2, EIF2S3, EIF3A, EIF3E, EIF3F, EIF3G, EIF3K, EIF3L, EIF4A1, EIF4A2, EIF4A3, EIF4E, EIF4EBP1, EIF4G2, EIF4H, EIF5, EIF6, ELAPOR1, ELF1, ELOB, ELOF1, ELOVL5, EMB, EMC7, EMD, EML4, EMP3, ENC1, ENO1, EPC1, ERGIC1, ERGIC3, ERH, ERO1B, ERP29, ERP44, ESD, ETF1, ETFB, EVI2A, EVI2B, EVL, EZR, FAAP20, FABP5, FAM107B, FAM162A, FAM177A1, FAM32A, FAM3C, FASLG, FAU, FBL, FBXO34, FBXO6, FBXW5, FCER1G, FCGR3A, FCRL6, FERMT3, FGD3, FGFBP2, FGR, FKBP11, FKBP5, FLNA, FLOT1, FLT3LG, FMNL1, FNBP1, FNBP4, FOS, FOSB, FOSL2, FOXP1, FRG1, FRY, FTH1, FTL, FUNDC2, FUS, FXYD5, FYB1, FYN, FYTTD1, G3BP2, G6PD, GABARAPL1, GADD45A, GADD45B, GADD45G, GADD45GIP1, GALM, GALNT2, GAPDH, GATA3, GBP1, GCHFR, GDE1, GDI2, GET3, GGNBP2, GIMAP1, GIMAP4, GIMAP7, GK5, GLB1, GLIPR2, GLO1, GLOD4, GLRX, GMCL1, GMFG, GNA15, GNAS, GNG2, GNG5, GNL3, GNLY, GNPTAB, GOLGA7, GOLGB1, GORASP2, GPAA1, GPR108, GPR132, GPR171, GPR183, GPRIN3, GPSM3, GPX4, GRAMD2B, GRAP2, GRB2, GSAP, GSDMD, GSN, GSPT1, GSTK1, GSTO1, GSTP1, GTF2B, GTF2H5, GTF3A, GTF3C1, GTPBP1, GUK1, GUSB, GZMA, GZMB, GZMH, GZMK, GZMM, H2AC25, H2AC6, H2AJ, H2AZ1, H3-3A, H3-3B, H4C3, HADHB, HARS1, HAVCR2, HBP1, HCLS1, HCST, HDDC2, HECA, HECTD1, HERC1, HERPUD1, HERPUD2, HEXIM1, HIF1A, HIGD2A, HIKESHI, HINT1, HLA-A, HLA-B, HLA-C, HLA-DPA1, HLA-DPB1, HLA-DQA1, HLA-DQB1, HLA-DRA, HLA-DRB1, HLA-DRB5, HLA-E, HLA-F, HMGB2, HMGCS1, HMGN1, HMGN2, HMGN3, HMOX2, HNRNPA0, HNRNPA1, HNRNPA1L3, HNRNPDL, HNRNPF, HNRNPH1, HNRNPH3, HNRNPK, HNRNPM, HOPX, HPRT1, HSD17B10, HSH2D, HSP90AA1, HSP90AB1, HSP90B1, HSPA1A, HSPA1B, HSPA2, HSPA5, HSPA6, HSPA8, HSPA9, HSPB1, HSPD1, HSPE1, HSPH1, IAH1, ICAM1, ICAM2, ICAM3, ICOS, ID1, ID2, IDH2, IDH3G, IDI1, IDS, IER2, IFI16, IFI27L2, IFI44, IFI6, IFITM1, IFITM2, IFITM3, IFNG, IFNGR1, IFRD1, IFT25, IFT57, IKZF1, IKZF3, IL10RA, IL18R1, IL2RB, IL2RG, IL32, IL4I1, IL4R, IL7R, IMP3, INPP5D, INSIG1, INSIG2, IQGAP2, IRAG2, IRF2BP2, IRF8, ISCA1, ISG15, ISG20, ISG20L2, ITGA4, ITGA5, ITGAE, ITGAL, ITGB1, ITGB1BP1, ITGB2, ITGB7, ITK, ITM2A, ITM2C, ITPR1, ITSN2, JAK1, JAML, JKAMP, JMJD6, JMY, JPT1, JTB, JUN, JUNB, JUND, KAT5, KCTD9, KDM2A, KDM6B, KHDC4, KHDRBS1, KIF2A, KIF5B, KIR2DL3, KIR2DL4, KIR3DL2, KLF10, KLF13, KLF6, KLRB1, KLRC1, KLRC2, KLRD1, KLRF1, KLRG1, KMT2E, KPNA2, KPNB1, KRT81, KRT86, KRTCAP2, KTN1, LAG3, LAIR1, LAIR2, LAMTOR1, LAMTOR4, LAMTOR5, LAP3, LAPTM4A, LAPTM5, LAT, LAT2, LBH, LBR, LCK, LCP1, LDHA, LDHB, LDLRAD4, LEPROTL1, LETMD1, LGALS1, LGALS3, LIMD2, LIMS1, LITAF, LMAN2, LMNA, LPAR6, LPIN1, LRRFIP1, LSM10, LSM3, LSM4, LSM6, LSP1, LST1, LTA4H, LTAP1, LTB, LUC7L, LUC7L2, LY6E, LY9, LYAR, LYRM2, LYST, MACF1, MACROH2A1, MAD2L2, MAGED2, MAGOH, MANF, MAP1LC3B, MAP3K2, MAP3K8, MAPK1, MAPK1IP1L, MAPRE1, MAPRE2, MARCHF7, MATK, MAZ, MBD5, MBOAT7, MBP, MCL1, MDH1, MDH2, MECP2, MED10, MED15, MED28, MED30, MED31, MED4, MESD, METRNL, METTL15, METTL22, METTL5, MFGE8, MGAT1, MGAT4A, MGST3, MICOS10, MID1IP1, MIDEAS, MIEN1, MIF, MIS18BP1, MKRN1, MLF2, MOB1A, MOB4, MORF4L1, MORF4L2, MPG, MRFAP1, MRPL47, MSL2, MSN, MT-ATP6, MT-CO1, MT-CO2, MT-CO3, MT-CYB, MT-ND1, MT-ND2, MT-ND3, MT-ND4, MT-ND5, MT1E, MT1F, MT1X, MT2A, MTHFD2, MTLN, MTPN, MTRFR, MVD, MXD1, MXD4, MYADM, MYCBP2, MYDGF, MYH9, MYL12A, MYL12B, MYL6, MYO1F, MYO1G, MZT2B, NAA38, NAA50, NABP1, NACA, NAF1, NAMPT, NANS, NAP1L1, NARS1, NASP, NCF1, NCKAP1L, NCOA7, NCOR1, NCOR2, NCR3, NDUFA1, NDUFA10, NDUFA11, NDUFA12, NDUFA13, NDUFA2, NDUFA5, NDUFA6, NDUFB10, NDUFB11, NDUFB2, NDUFB3, NDUFB6, NDUFB7, NDUFB9, NDUFC1, NDUFC2, NDUFS5, NDUFS6, NDUFS7, NDUFV2, NECAP2, NEDD8, NEU1, NFE2L2, NFKB1, NFKB2, NFKBIA, NFKBID, NFKBIZ, NHERF1, NIFK, NINJ1, NIP7, NIPA2, NKG7, NME3, NMRAL1, NOL7, NOP10, NOP53, NOP58, NOSIP, NPM1, NR4A1, NR4A2, NR4A3, NSA2, NSMCE1, NSRP1, NUCLEOLIN, NUDT14, NUDT5, NXF1, NXT1, OASL, OAT, OAZ1, OCIAD1, OCIAD2, ODF2L, OGFR, OGT, OPTN, ORAI2, ORMDL2, OSBPL5, OSBPL8, OST4, OSTC, OSTF1, OTULINL, OXA1L, OXNAD1, OXR1, P2RY10, P2RY8, P4HB, PA2G4, PABPC1, PAFAH1B1, PAFAH1B2, PAIP2, PAPOLA, PARK7, PARP10, PARP8, PARVG, PATL2, PAXX, PBXIP1, PCBP1, PCBP2, PCDH9, PCID2, PCM1, PCNA, PCNP, PCSK7, PDAP1, PDCD4, PDCD5, PDCL3, PDE4B, PDE4D, PDE7A, PDHA1, PDHB, PDIA3, PDIA4, PDIA6, PEBP1, PEPD, PER1, PERP, PET100, PFDN4, PFDN5, PFKFB3, PFN1, PGAM1, PGK1, PHAX, PHF1, PHIP, PHLDA1, PHYKPL, PIK3IP1, PIK3R1, PILRB, PIM1, PIM2, PIN1, PIP4K2A, PKM, PLAAT3, PLAAT4, PLAC8, PLAUR, PLCG2, PLD3, PLEK, PLEKHF1, PLEKHJ1, PLIN2, PLK2, PLK3, PLP2, PMVK, PNP, PNRC1, PNRC2, POLR1D, POLR1F, POLR1H, POLR2A, POLR2C, POLR2E, POLR2G, POLR2J, POLR2L, POLR3GL, POMP, PPA1, PPDPF, PPHLN1, PPIA, PPIB, PPIG, PPM1B, PPP1CA, PPP1CB, PPP1R10, PPP1R12A, PPP1R15A, PPP1R18, PPP1R2, PPP1R7, PPP2CA, PPP2R5C, PPP3CA, PPP4C, PPT1, PQBP1, PRDM1, PRDM2, PRDX1, PRDX3, PRDX5, PRELID1, PRF1, PRKAR1A, PRKCB, PRKCH, PRKCSH, PRKD2, PRKRA, PRMT2, PRMT9, PRNP, PRPF38A, PRPF38B, PRPF40A, PRPF6, PRPS1, PRR13, PRR5, PRSS23, PRSS57, PSAP, PSENEN, PSMA2, PSMA4, PSMA5, PSMA6, PSMA7, PSMB1, PSMB10, PSMB2, PSMB3, PSMB8, PSMB9, PSMC2, PSMC3, PSMC4, PSMC5, PSMD11, PSMD2, PSME1, PSME2, PTBP1, PTBP3, PTGDS, PTGER2, PTGES3, PTMA, PTP4A1, PTP4A2, PTPN22, PTPN6, PTPN7, PTPRC, PTPRE, PTTG1, PXN, PYCARD, PYHIN1, PYURF, RAB10, RAB11B, RAB11FIP1, RAB14, RAB18, RAB1A, RAB27A, RAB29, RAB5C, RAB5IF, RAB8A, RAB8B, RAB9A, RABAC1, RABIF, RAC2, RACK1, RAD21, RAD9A, RALGAPA1, RALY, RAMAC, RAN, RANBP2, RAP1B, RASGEF1B, RASGRP2, RASSF1, RASSF5, RBL2, RBM23, RBM25, RBM3, RBM39, RBM8A, RBMS1, RBMX, RBPJ, RBX1, RCBTB2, RCHY1, RCSD1, RECQL, REEP5, REL, RESF1, REST, RGCC, RGL4, RGS1, RGS10, RGS14, RGS16, RGS19, RGS2, RGS9, RHBDD2, RHEB, RHOA, RHOC, RHOF, RHOG, RHOH, RILPL2, RIPK2, RIPOR2, RNASET2, RNF114, RNF115, RNF125, RNF138, RNF139, RNF166, RNF167, RNF168, RNF19A, RNF213, RNF4, RNF7, RNH1, RNMT, RNPS1, RORA, RORC, RPA2, RPIA, RPL22L1, RPL36AL, RPL39L, RPN1, RPN2, RPS19BP1, RPS27L, RPS4Y1, RPS6KA1, RSBN1, RSL1D1, RSL24D1, RSRC2, RSU1, RTRAF, RUNX2, RUNX3, RWDD1, S100A10, S100A11, S100A4, S100A6, S1PR4, S1PR5, SAFB, SAMD3, SAMHD1, SAMSN1, SAP18, SARAF, SASH3, SAT1, SATB1, SBDS, SBF2, SC5D, SCAMP2, SCAND1, SCML4, SCN1B, SCP2, SDCBP, SDF2L1, SDHA, SEC11A, SEC11C, SEC13, SEC31A, SEC61G, SEC62, SEC63, SELENOH, SELENOK, SELENOM, SELENOS, SELENOW, SELPLG, SEM1, SEPTIN1, SEPTIN7, SEPTIN9, SERBP1, SERF2, SERP1, SERPINB1, SERPINB6, SERPINB9, SERTAD1, SESN2, SETD2, SF3B6, SFPQ, SFT2D1, SFXN1, SGK1, SH2D1A, SH2D1B, SH2D2A, SH3BGRL3, SH3BP5, SH3GLB1, SH3KBP1, SHFL, SHISA5, SIGIRR, SINHCAF, SIRAL2, SIRT2, SIT1, SKAP1, SKAP2, SKIL, SKP1, SLA, SLA2, SLC15A4, SLC16A3, SLC20A1, SLC25A26, SLC25A3, SLC25A39, SLC25A4, SLC25A5, SLC25A6, SLC2A3, SLC38A1, SLC38A2, SLC3A2, SLC4A10, SLC66A3, SLC75A1, SLC7A5, SLFN5, SMAD7, SMAP1, SMAP2, SMARCC2, SMG1, SMIM26, SMIM3, SMIM7, SMS, SNAP23, SNAPC1, SNRNP70, SNRPB2, SNRPC, SNRPD1, SNRPD2, SNRPD3, SNRPE, SNRPN, SNX2, SOD1, SON, SORL1, SOX4, SP110, SPAG7, SPART, SPCS2, SPCS3, SPINK2, SPINT2, SPN, SPOCK2, SPON2, SPOP, SPRY1, SPTAN1, SPTSSA, SPTY2D1, SREK1IP1, SRGN, SRI, SRP14, SRP19, SRP54, SRP9, SRRM1, SRRT, SRSF11, SRSF2, SRSF3, SRSF4, SRSF5, SRSF7, SS18, SS18L2, SSBP2, SSR2, SSR4, SSRP1, ST13, ST3GAL1, ST3GAL5, STAG3, STARD3, STARD3NL, STAT3, STAT4, STING1, STK10, STK17A, STK17B, STK38, STK4, STMN1, STOM, STRAP, STX8, SUB1, SUMO2, SUMO3, SUN2, SUPT4H1, SUPT5H, SURF4, SVIP, SYAP1, SYNE2, SYNGR1, SYPL1, SYTL3, TACC1, TADA3, TAF7, TAGAP, TAGLN2, TAOK3, TAP1, TAP2, TAPBP, TAPBPL, TAX1BP1, TBC1D10C, TBCA, TBCB, TBCD, TBPL1, TC2N, TCF7, TCIRG1, TCP1, TCTN3, TDG, TECR, TENT5A, TENT5C, TERF2IP, TES, TEX264, TGFB1, TGIF1, THEMIS, THEMIS2, THOC7, THRAP3, THUMPD1, TIGIT, TIMM8B, TIMP1, TINF2, TIPARP, TKT, TLE5, TMA7, TMBIM1, TMBIM6, TMCO1, TMED10, TMED2, TMED9, TMEM109, TMEM123, TMEM14B, TMEM14C, TMEM170A, TMEM179B, TMEM230, TMEM243, TMEM258, TMEM50A, TMEM70, TMEM9B, TMF1, TMIGD2, TMSB10, TMSB4X, TNF, TNFAIP3, TNFRSF14, TNFRSF18, TNFRSF1B, TNFRSF25, TNFRSF4, TNFSF13B, TNFSF14, TOB1, TOB2, TOMM20, TOMM7, TOR1AIP2, TOX, TOX2, TPI1, TPM3, TPM4, TPR, TPST2, TPT1, TRA2A, TRA2B, TRAF3IP3, TRAM1, TRAPPC1, TRAPPC3, TRAT1, TRIM22, TRIR, TRMT112, TSC22D1, TSC22D3, TSC22D4, TSEN54, TSPAN32, TSPO, TSPYL1, TSPYL2, TTC19, TTC38, TUBA1A, TUBA1B, TUBA1C, TUBA4A, TUBB, TUBB2A, TUBB4B, TUFM, TWF2, TXK, TXN, TXNIP, TYROBP, UAP1, UBA52, UBAC2, UBALD2, UBB, UBC, UBE2B, UBE2D2, UBE2D3, UBE2F, UBE2K, UBE2L3, UBE2L6, UBE2N, UBE2V2, UBL5, UCP2, UFC1, UFD1, UHMK1, UNC50, UPP1, UQCC4, UQCR11, UQCRB, UQCRFS1, UQCRQ, USP1, USP14, USP16, USP36, VAMP5, VAPA, VASP, VIM, VPS26A, VPS28, VPS29, VPS37B, VPS51, VSIR, VWA5A, WAC, WASF2, WASHC1, WDR1, WDR45B, WDR74, WIPF1, WSB1, WTAP, XBP1, XCL1, XCL2, XIAP, XRCC5, XRN2, YBX1, YME1L1, YPEL5, YWHAB, YWHAE, YWHAQ, YWHAZ, YY1, ZAP70, ZBTB1, ZBTB16, ZC3H12A, ZC3HAV1, ZEB2, ZFAND1, ZFAND2A, ZFAND5, ZFP36, ZFP36L1, ZFP36L2, ZMAT2, ZMYM2, ZNF165, ZNF207, ZNF24, ZNF274, ZNF276, ZNF277, ZNF331, ZNF428, ZNF571, ZNF655, ZNF683, ZNF706, ZNF831, ZNF90, ZNHIT1, ZNHIT3

Column: 41467_2024_54355_MOESM3_ESM.xlsx-Supplementary_Data_4-gene_a
Genes (243): ACKR1, ACKR2, ACKR3, ADGRG5, ADGRL1, ADORA2A, AGT, ALOX5, ANGPT2, AXL, BDNF, BMP2, BMP7, BTC, C5, CADM1, CADM3, CCL1, CCL11, CCL19, CCL21, CCL22, CCL24, CCL4, CCL7, CCL8, CCR1, CCR10, CCR2, CCR3, CCR4, CCR5, CCR7, CCR8, CCRL2, CD160, CD40, CD44, CD46, CD48, CD52, CD55, CD72, CDH1, CMKLR1, COL11A1, COL12A1, COL15A1, COL16A1, COL18A1, COL1A1, COL1A2, COL20A1, COL27A1, COL28A1, COL3A1, COL4A1, COL4A2, COL4A3, COL4A4, COL5A1, COL5A2, COL5A3, COL6A1, COL6A2, COL6A3, COL6A5, COL8A2, COPA, CORT, CRTAM, CSF1, CSF3, CSPG4, CX3CR1, CXADR, CXCL10, CXCL12, CXCL13, CXCL17, CXCR2, CXCR6, DLK1, DPP4, EDN2, EFNA1, EFNA2, EFNA3, EFNA4, EFNB2, EGF, EGFR, EPHA1, EPHA2, EPHA4, EPHB2, EPHB4, EPHB6, EPOR, ERBB3, ERBB4, EREG, ESAM, F10, F11R, F2, FAM3C, FCER2, FCGR2A, FFAR2, FGF10, FGF18, FGF19, FGF2, FGF7, FGFR1, FGFR2, FGFR3, FLT1, FLT3, FLT4, FN1, FZD7, FZD9, GCG, GDF11, GDF9, GHSR, GPR19, GPR25, GPR37L1, GRIN2D, GRN, GUCY2C, HGF, ICAM1, ICAM2, ICAM4, ICOSLG, IFNE, IGF1, IGF2, IL13, IL15, IL16, IL6, INHA, JAG1, JAM3, KDR, KIT, KLRB1, KLRG2, LAMC1, LAMP1, LEFTY1, LGR4, LGR5, LILRA4, LRP1, LRP6, MDK, MERTK, MET, MIF, MMP2, MST1, NAMPT, NCAM1, NECTIN1, NGF, NGFR, NOTCH1, NOTCH2, NPR1, NPR2, NRG1, NRP1, NRP2, NTF3, NTF4, NTRK1, OMD, OXT, PDCD1, PDGFA, PDGFRA, PECAM1, PENK, PLAUR, PLD2, PLXNB1, PLXNC1, PODXL, POMC, PPBP, PTGER3, PTGIR, PTHLH, PTN, PTPRC, RSPO1, SCT, SELE, SELL, SELP, SEMA3E, SEMA4A, SEMA7A, SPN, SPP1, TBXA2R, TEK, TGFB1, TGFB2, TGFB3, THBS1, THY1, TNC, TNFRSF10B, TNFRSF13B, TNFRSF1A, TNFRSF1B, TNFRSF8, TNFSF10, TNFSF11, TNFSF12, TNFSF13, TNFSF15, TNFSF18, TNFSF4, TYRO3, VCAM1, VGF, VTN, VWF, WNT2, WNT2B, WNT3, WNT4, WNT5A, XCL1, XCR1

Column: 41467_2024_54355_MOESM3_ESM.xlsx-Supplementary_Data_4-gene_b
Genes (224): ACKR1, ACKR4, ADGRE5, ADGRV1, AGTR1, AIMP1, ALOX5AP, ANGPT4, ANTXR1, AREG, ARF1, BDNF, BMP2, BMP4, BMP5, BMP6, BMP7, BMPR1A, BST2, BTC, C5AR1, C5AR2, CADM1, CADM3, CADM4, CCL11, CCL15, CCL17, CCL18, CCL19, CCL27, CCL28, CCL4, CCL7, CCL8, CCR2, CCR3, CCR4, CCR5, CCR7, CCR8, CD177, CD22, CD24, CD244, CD34, CD38, CD44, CD83, CELSR3, CKLF, CLEC2D, CLEC4M, CNR2, COPA, CR2, CRIPTO, CSF3R, CX3CL1, CXCL12, CXCL16, CXCL6, CXCL9, CXCR2, CXCR4, CXCR5, DLK1, DLL3, DLL4, DPP4, EDNRA, EFNA3, EFNA4, EFNB2, EFNB3, EGF, EGFR, ENHO, EPB41L1, EPGN, EPHA1, EPHA2, EPHA4, EPHA5, EPHA7, EPHB4, ERBB4, ERFE, ESAM, F11R, FAM3C, FASLG, FGF23, FGF7, FGF9, FGFR1, FGFR2, FGFR3, FGFRL1, FLT3LG, FZD1, FZD2, FZD3, FZD4, FZD5, GAS6, GDF7, GHRL, GHSR, GLG1, GPI, GPR35, GRIN2C, GRN, GUCA2A, HGF, HRH1, ICOS, IGF1R, IL11, IL15RA, IL16, IL17A, IL17F, IL18, IL19, IL2, IL24, IL6, INHBA, INHBB, ITGAL, JAG1, JAG2, JAM3, KITLG, KLRG1, LCK, LGR4, LRP1, LSR, MC1R, MICA, MIF, MRC1, MRGPRX1, MST1R, NAMPT, NCAM1, NECTIN1, NECTIN4, NETO2, NGFR, NOTCH2, NPPC, NRG1, NRG4, NTF3, NTF4, NTRK1, NTRK2, NTRK3, OXTR, P2RY6, PDGFC, PDGFRA, PGF, PLXND1, PSAP, PTH1R, PTPRK, PTPRR, PTPRZ1, RAET1E, RARRES2, RETN, RIPK1, ROR1, ROR2, RSPO1, RSPO3, SCTR, SELE, SELL, SELPLG, SEMA3A, SEMA3C, SEMA3F, SEMA4D, SEMA6D, SEMA7A, SIGLEC1, SIGLEC10, SIRPA, SLAMF1, SLC7A1, SMO, SORL1, SORT1, SPN, TEK, TGFA, TGFB1, TGFBR3, TMEM219, TNFRSF11A, TNFRSF14, TNFRSF18, TNFRSF1A, TNFRSF25, TNFRSF4, TNFSF10, TNFSF13, TNFSF13B, TNFSF8, VEGFC, VIPR1, WNT11, WNT2, WNT3, WNT4, WNT5B, XCL1, XPR1
